Paper: PMC12292688
Gene lists read by software from the paper's tables and supplementary files (Rummagene). Names were converted to human gene symbols, whatever the organism studied; row order is not kept.

Column: biomedicines-13-01532.nxml-Table_3-Name
Genes (10): ANXA2 APOB CTLA4 FAM20C FGG IL10RA IL1R2 PCSK9 SERPINE1 TIMP1
